Paper: PMC7329505
Source: Rummagene, which extracts columns of genes from supplementary tables. Genes are given as human symbols even where the study used another organism, and not in the table's order.

Column: 12875_2020_Article_1156.nxml--Unnamed_0
Caption: well as feasible. The included child health examinations took place in January and February **2**  Basic information on the involved general practitionersGP1GP2GP3GP4GP5GP6GP7GP8GP9GP10GP11
Genes (7): CD36, GP2, GP5, GP6, GP9, GTPBP1, S100A10
